Paper: PMC9175094
Source: Rummagene, which extracts columns of genes from supplementary tables. Genes are given as human symbols even where the study used another organism, and not in the table's order.

Column: CMMM2022-1941038.nxml--Rank_methods_in_CytoHubba
Caption: Subsequently, 14 common genes were selected by overlapping the 20 genes, as shown in **Table 2**  The top hub genes ranking in the CytoHubbaTAS2R5TAS2R4TAS2R3TAS2R19TAS2R10S1PR4PTGER3P2RY13MTNR1ACXCL16CX3CL1CCR1C5AR1C3AR1
Genes (20): CXCL16, CX3CL1, KNG1, TAS2R4, C5AR1, S1PR4, CCL5, TAS2R19, CCR1, GNG2, TAS2R10, TAS2R5, MTNR1A, TAS2R3, APLNR, P2RY13, C3AR1, GNG7, EGF, PTGER3

Column: CMMM2022-1941038.nxml--Shared_top_hub_genes
Genes (20): ACTN1, TAS2R14, CCR1, APLNR, CCL5, CXCL16, S1PR4, PTGER3, CX3CL1, TAS2R5, TAS2R4, TAS2R20, TAS2R19, TAS2R31, C3AR1, P2RY13, MTNR1A, C5AR1, TAS2R3, TAS2R10

Column: CMMM2022-1941038.nxml--Unnamed_2
Genes (20): C5AR1, S1PR4, GNG2, TAS2R19, CXCL16, CCR1, TAS2R5, C3AR1, P2RY13, CX3CL1, GNG7, MTNR1A, PTGER3, TAS2R31, TAS2R3, TAS2R4, CCL5, TAS2R14, TAS2R10, KNG1

Column: CMMM2022-1941038.nxml--Unnamed_3
Genes (21): MTNR1A, TAS2R14, MCC, TAS2R19, APLNR, C3AR1, TAS2R31, S1PR4, P2RY13, TAS2R10, CCL5, C5AR1, PTGER3, TAS2R20, ACTN1, CCR1, CXCL16, TAS2R4, CX3CL1, TAS2R5, TAS2R3

Column: CMMM2022-1941038.nxml--Unnamed_4
Genes (20): CCR1, GNG7, APLNR, C3AR1, TAS2R19, C5AR1, P2RY13, GNG2, CXCL16, KNG1, TAS2R10, S1PR4, TAS2R4, CX3CL1, TAS2R20, TAS2R3, MTNR1A, TAS2R5, TAS2R31, PTGER3

Column: CMMM2022-1941038.nxml--Unnamed_5
Genes (14): TAS2R3, TAS2R19, PTGER3, TAS2R10, MTNR1A, CX3CL1, P2RY13, CCR1, CXCL16, TAS2R5, C5AR1, C3AR1, TAS2R4, S1PR4
